Source: Rummagene, which extracts columns of genes from supplementary tables. Genes are given as human symbols even where the study used another organism, and not in the table's order.

Genes (25): IL16 CXCL9 IL5 IL13 CSF3 CXCL1 TNFSF10 CCL5 IL9 IL6 IL10 CSF1 IL7 CCL7 CCL27 IL18 CXCL8 VEGFA CCL2 IL17A HGF MIF IL4 KITLG IL2
Column: 41598_2025_5941_MOESM10_ESM.xlsx-Order3-Supplementary_table2_order3_451_SNPs_for_the_41_cytokines

Paper: PMC12216554
